Paper: PMC8256345
Gene lists read by software from the paper's tables and supplementary files (Rummagene). Names were converted to human gene symbols, whatever the organism studied; row order is not kept.

Column: JCMM-25-6217-s013.xlsx-Sheet1-Supplemental_table_4_specific_differentially_expressed_mRNAs_in_hGMSCs
Caption: after osteogenic induction, including 98 up‐regulated ones and 79 down‐regulated ones (Figure 2G, Table **S4**)  Table S4  Click here for additional data file
Genes (176): FAM91A1, FADS2, ETV1, UTP25, FLVCR2, UBASH3B, OLR1, PSG5, STX11, MINDY2, OGDH, TRPC6, NANOS1, MMAB, ENAH, SEMA6D, LAMP5, CTTNBP2, PDE3A, FARP1, APPL2, ICAM1, OGFRL1, MAP2K6, PRELP, CYP7B1, CPNE7, TNFRSF10B, MAN1A1, HS3ST3B1, CLTCL1, SERPINE1, CASK, SLC39A6, PLPPR4, TRAK2, ARMC8, INA, CA12, ARRDC3, SLC11A2, DIPK1A, GABARAPL1, PPARG, HGF, RNF115, BDNF, TACC1, AFF3, PCDHGB2, FAM180A, LTBP4, RECQL, HSD17B7, NEDD4, TUBB2A, SGK1, GLDN, ABI3BP, CEMIP, EPHA5, BRIP1, MGST1, GBP5, H4C4, MCTP2, TCF7L2, SUGCT, BMP4, PFKFB3, BIRC3, DHCR24, ADRA2A, KIAA1549, FOXF1, CSRP2, SLK, LDB1, ARHGAP24, EOGT, OR4F15, SLC7A2, STAMBPL1, FRY, TCF19, SETBP1, PLCB1, PCDHB14, RHOBTB1, FNDC1, HMGCS1, PRKCE, IDI1, LRRK2, JMY, MT2A, GFRA1, DNAJC6, DKK1, OAS2, ADCY9, SLC43A3, ANTXR2, FBXW10, NNMT, ABHD4, ADAMTS9, ACAT2, RFX8, FBXW10B, GAS6, CCDC88A, PTPRM, LEP, SEMA3C, LRIG1, FGD4, GPD2, EMP1, DDAH1, LAMA1, DOCK10, PITPNC1, TGFBR1, DCBLD1, ITGB8, KLF6, NPC2, THBS2, PTPRS, ABL2, DUSP6, TBX3, DPYD, SQLE, MXRA5, CCDC102B, FGF2, LBH, LSS, RBBP8, SPOCK1, BRCA2, ADGRG2, GPT2, STEAP4, OLFML2B, GALNT3, SRGN, FRAS1, ARHGAP42, PCDHGB5, RNF144B, ERG28, TFPI2, RAB38, GLT8D2, CREB3L1, MAP1A, PPFIA2, C12orf75, MT1X, CXCL14, ITGB5, FOXF2, CNTNAP2, AHR, GPCPD1, WDFY2, PPP1R3C, CPXM2, LRP6, MELK, ABCA1, CTHRC1, PTGIS

Column: JCMM-25-6217-s010.xlsx-Sheet1-Supplemental_table_1_sequences_of_primers
Caption: by the 2‐△△Ct method. The primers of mRNAs and lncRNAs are listed in Table **S1**  Table S1  Click here for additional data file
Genes (9): PIP, FKBP5, PSAT1, BMP4, TNFSF18, BIRC3, STC1, DKK1, VCAM1

Column: JCMM-25-6217.nxml--Features
Caption: 275 mRNAs showed similar changes in both hPDLSCs and hGMSCs after osteogenic induction, including **1**  Top 10 common and specific differentially expressed mRNAs in hPDLSCs and hGMSCs after osteogenic inductionCommon differentially expressed mRNAs in hPDLSCs and hGMSCsPSAT1FKBP5CORINSLC7A5ASNSAPODFRZBVLDLRSEMA3DSpecific differentially expressed mRNAs in hPDLSCsADH1BTNFSF18STC1ADAMTS3KRTAP1‐5CLDN1SLIT2KITRGS4Specific differentially expressed mRNAs in hGMSCsSLC7A2DKK1CYP7B1FRAS1TRPC6HMGCS1BIRC3CXCL14BMP4
Genes (26): CXCL14, RGS4, HMGCS1, BMP4, TNFSF18, FKBP5, VLDLR, CYP7B1, PSAT1, APOD, SLC7A2, FRZB, ADAMTS3, KIT, SLIT2, DKK1, FRAS1, SLC7A5, SEMA3D, ADH1B, CLDN1, BIRC3, ASNS, CORIN, TRPC6, STC1

Column: JCMM-25-6217-s007.xlsx-Sheet1-Supplemental_table_3_specific_differentially_expressed_mRNAs_in_hPDLSCs
Caption: osteogenic induction, among which 93 were up‐regulated and 130 were down‐regulated (Figure 2G, Table **S3**)  Table S3  Click here for additional data file
Genes (222): CEBPG, ADARB1, APOL2, GRIA3, ABCA13, ADH1B, E2F7, RALGPS2, ADAM12, SLC31A1, FMO3, COMP, PSPH, FAT1, COLEC12, P3H1, PAPPA2, DHRS3, ALPK2, AUTS2, ME1, GPHRA, APOL6, ANKRD29, KIF11, PDCD1LG2, ZNF419, IRAK3, BDKRB2, C18orf54, SERPING1, XAF1, OPN3, AKR1C1, MFAP4, TMEM150C, PDE7B, TIGD2, LIX1L, DDIT4, OLFML2A, LRP12, TLR3, GALM, COL3A1, NUPR1, COL8A1, SULF2, LAYN, PALLD, XBP1, LARS1, GPHRB, KRTAP1-5, ADH1A, ADAMTS6, EPGN, GPX3, GRPEL2, TNFAIP6, PMAIP1, HERPUD1, HIPK2, ITGA5, IFRD1, PYROXD1, SLC44A1, AKAP6, FOXC2, PTK7, FBN2, NFIA, B3GNT5, MSC, MMP19, LTBP1, KIT, ADAMTS3, TANC2, FBLN1, P4HA2, RANBP3L, DRAM1, LHX8, INSC, EIF2S2, WSCD1, NCOA3, LIPH, LPCAT2, CDH13, AKAP13, HMCN1, ZHX3, HIP1, SLFN5, ANKH, ABCA8, CXCL12, BMERB1, HACD4, AIMP2, RPS6KA2, NR3C1, OGN, TRPA1, SMIM10, RNF41, ANKRD35, TMEM267, VASN, TP53, CTH, UCHL1, CNTNAP1, FOXD1, MKI67, SEC14L2, UGGT2, NOTCH2, ALPL, MT1B, CLDN1, EIF1B, AGA, ARHGAP42, VCAM1, BDKRB1, EPHA4, HSPA13, LRRC15, SERPINE2, RGS4, ELK3, BMP6, TNFSF18, CD44, EPRS1, NALF1, PTGFR, BLTP3A, TMEM100, KRTAP1-1, TSC22D3, STC1, DPT, SCN9A, PIERCE2, PGD, H4C8, GPSM2, KCTD15, UNC5B, EPHB2, FLT1, CSTA, NRG1, COX11, AVPI1, NEGR1, GDF15, ESCO2, MAB21L1, NPTX1, SLC47A1, CRISPLD2, TPX2, TALDO1, LRCH2, STXBP4, NINJ1, KLF9, COX8A, MGARP, HAX1, KCNIP3, ADH1C, ALDH2, INS, CARS1, PUS7L, ATF4, PIK3R1, CMKLR1, IFI30, RAB32, GALNT16, NGF, PLAU, TGFBR2, ARL4C, COL10A1, ANGPTL4, LGALS3BP, CEP20, NFIL3, RPS5, NFXL1, ENPP2, RNF157, CFH, SLC1A1, GRPR, CDH2, ZFP36L2, MKX, MSTN, RSL24D1, KCNK6, EIF5, TLK1, ELFN1, LONP1, SLIT2, NGRN, ANG, MKNK2, PLXNA2, SLC22A15, PER1, ANLN, GCLM

Column: JCMM-25-6217-s004.xlsx-Sheet1-Supplemental_table_2_common_differentially_expressed_mRNAs_in_hPDLSCs_and_hGMSCs
Caption: after osteogenic induction, including 123 up‐regulated mRNAs and 152 down‐regulated mRNAs (Figure 2G, Table **S2**)  Table S2  Click here for additional data file
Genes (269): TENT5A, SLITRK6, BCAT1, COL15A1, AJUBA, MSMO1, FST, SHC3, ARHGEF2, SESN2, ITGA8, GREM2, PHGDH, PSAT1, HMGA2, FER1L6, DOK6, LOXL2, COPS8, GTPBP2, PER3, SH3D19, USP13, MOCOS, SP110, GPC6, PGM2L1, ADAMTS2, COL11A1, CHAC1, PTGER2, PRKD1, CAMK1D, STARD4, KLHL5, FLRT2, ABHD2, FMNL2, ITGA10, BCL6, PTGS2, HYOU1, SPTLC3, P4HA1, VLDLR, TRIB3, IARS1, MT1G, DTNA, CABCOCO1, DCLK2, DIAPH1, TRNP1, PSG1, CORIN, NR4A3, ZNF521, XPOT, TNFRSF19, ANO3, AOX1, SPON1, ANKRD1, ISM1, SHMT2, SYTL2, GLUL, CDH6, BTG2, CPPED1, SLC3A2, SLC6A9, WNT5A, VEGFA, TARS1, FKBP5, GADD45B, IL20RB, PAPPA, ARHGEF28, CYFIP2, NR1D2, HSPA4L, NEDD4L, ITGA11, FRZB, NEXN, RASD1, SLC2A1, CALB2, NAV2, PIP, PROS1, SYT11, EPS8, CD14, DUSP1, STAC, MOXD1, RASSF2, LDB2, DDIT3, KCND3, USP53, TMT1A, MLKL, PTK2B, CENPI, SLC8A1, PHKA1, FAM171B, INHBB, JADE2, SIPA1L2, FBXO32, IRS2, PRICKLE2, CADM1, HSPA5, PLA2G4A, RGS17, WARS1, SH3PXD2B, YARS1, ANGPTL2, CPE, TGFBI, NOVA1, NT5DC3, CTSC, PCDH9, EPAS1, SAMHD1, ALDH3A2, DNAJB4, GPM6B, SLC7A11, EXOSC6, KCTD16, F2RL2, TM4SF20, MTHFD1L, SEMA3D, ITIH5, MT1E, FAIM2, MT1H, LPCAT3, GUCY1A2, TNFRSF10B, PDE1C, SERPINH1, PRUNE2, PIEZO2, CHEK1, ALCAM, GCNT1, C5AR2, TGFB2, CIART, MTHFD2, PRR5L, IFI44L, LSAMP, SLC7A5, SQOR, IGFBP2, ABCA6, INMT, SAMD5, RGMB, IL1R1, EXT1, ZFP36, MYO1E, PRKG1, IGFBP5, CCN4, SLC1A5, APOD, TCEA1, CACNA2D3, NRP2, MAOA, SOX4, ANPEP, TARS3, HMOX1, PRNP, AARS1, SLC16A4, IL12RB2, OSR2, CLSPN, ZNF106, MT1M, EDA2R, TIMP4, SORT1, CES2, LEPR, TIMP3, ULBP1, PTGER4, MAP3K5, APOB, DIO2, SNED1, ABCA9, SEMA3A, ZBTB16, PLK2, SLC38A1, TSPAN5, CTSK, BGN, SPRY1, SLC1A4, CBS, NIBAN1, LIF, TMTC1, RAB27B, FAM107A, SH2D4A, TUBE1, TNFAIP3, PRSS12, MEST, LDLR, ZNF773, ADRA1D, RDH10, ARHGAP18, SEL1L3, EYA4, UGCG, ALDH1L2, DIAPH2, VIT, LRRC8B, POSTN, STXBP5, ASNS, PMP22, HAS2, JADE1, ANGPTL5, ERCC6, HSPA9, QSOX1, PTHLH, SLC14A1, DSP, SLC7A1, PCK2, ALDH1A3, GOT1, KREMEN1, MYPN, ARRDC2, TRIM16, DUSP5, ADAMTS5, CPM, NDNF, NARS1, SSH2, NCKAP5
